Paper: PMC7324564
Gene lists read by software from the paper's tables and supplementary files (Rummagene). Names were converted to human gene symbols, whatever the organism studied; row order is not kept.

Column: 41598_2020_Article_67550.nxml--Signaling_pathway
Caption: To investigate the functions of miR-3**1**  Prediction of genes potentially regulated by miR-3135b in the AKT-mTOR pathways according to miRmap (https://mirmap.ezlab.org/) and targetscan (https://www.targetscan.org/vert_72/) softwaresAKT-mTORPIK3CAPRAS40S6KATG1PDK1RAPTOR
Genes (5): RPS6KB1 ULK1 AKT1S1 PDK1 PIK3CA
